Gene lists read by software from the paper's tables and supplementary files (Rummagene). Names were converted to human gene symbols, whatever the organism studied; row order is not kept.

Genes (28): ACTN4 AHSG ATP5F1B CALM2 CES1 CHID1 CKB EEF2 EIF5A HSP90AA1 HSP90B1 LTF MDH2 PDIA3 PPIC RAB7A RACK1 RNASE4 RPLP0 RPLP2 RPS7 RPSA SERPINB1 SERPIND1 SRM ST13 TUBA1A VCP
Column: animals-11-00497.nxml--Gene
Caption: at least 2 samples/group differentially abundant in milk samples between treatments (P-adj < 0.1; **Table 6**)  Quantitative proteomic analysis. Milk proteins differentially abundant between samples of sows fed CON, Oat or YC diets. Results are expressed as fold change of the difference in protein expression between the two treatments appearing in the heading. Cell color were assigned to label upregulated (red) and downregulated (blue) proteins between treatmentsBChESERPIND1CHID1CES1LTFAHSGRAB7APPICST13CALM2RPLP0TUBA1AEIF5ARPS7VCPEEF2HSP90B1PDIA3MDH2CKBRPSARPLP2RACK1ACTN4SRMHSP90AA1RNASE4ATP5BSERPINB1

Paper: PMC7918739
